Paper: PMC8561771
Source: Rummagene, which extracts columns of genes from supplementary tables. Genes are given as human symbols even where the study used another organism, and not in the table's order.

Column: Supplementary_Data2.xlsx-Table_SⅤ-Table_SV_All_differentially_expressed_geness_of_GSE57691
Caption: upregulated DEC and hsa_circ_0092291 represents the most downregulated DEC (Fig. S1E). Tables SIV and **SV**  All differentially expressed geness of GSE57691
Genes (409): PSORS1C1 CRISPLD2 PPP1R14A SLC1A3 VPREB3 PDE4B ALPK2 JSRP1 LDOC1 PRDM16 FAM50B TIPE3 TUT7 CD19 OTUD4 IGFBP2 FCER1A RASAL3 MYL9 C2CD4B CST7 PRKCQ CFDP1 ZBTB8A PACSIN3 FBXO32 AKAP1 CES1 TDO2 CRYAB GNA11 HLA-DQA1 ACTA1 NECTIN3 CSRP2 FOXD2 SP140 HACD1 CLMP CHCHD6 CTPS1 SLC25A4 IER3 CD24 ADORA3 NUAK2 OSM C3 ZNF526 RASL11A KLHL30 RPL35A MMP25 CD79B SCRG1 ALOX15B IL17B PCDH7 SLC2A3 LDB3 UCP2 FAM181B HES6 GPR183 SAMSN1 SERPINA3 FCRL3 BAMBI SFRP2 RAB5C MT1X SOST FCN1 COQ8B PIM1 IL10RA NTRK1 TTLL7 TRANK1 UQCRH THY1 ACADL CD83 HBB G0S2 RAB3IP CNTRL PLCB2 MT1E RUNX3 SHC4 SIRPG TSPAN32 RIPOR2 TMEM120A FLNC PCDH20 ALDH1L1 CXCL13 SEMA4A USP36 HBA2 LTB DGKA FCRL5 ALCAM HBEGF CD6 NFKBIZ PLEKHB2 CD2 FOS LLPH RIMS3 IL6 BTG2 ADAM19 CYP4F11 GFPT2 HSPB8 GNB4 CDK12 HOXA9 ADI1 ATOH8 RPL24 ACTC1 RPL21 GNB5 STMN2 POU2AF1 H2AJ KCNAB1 EGR2 HBG1 HLA-DOB ZNF385D PCYOX1 LEF1 CKMT2 IL1B MZB1 HSPB7 WDR55 HLA-DQB1 CXCR5 IL13RA2 NTN1 KCNMB1 CAP2 TP53INP1 CX3CR1 ADAMTS8 SHROOM3 LIMCH1 IRAG2 HRCT1 MAOA NPTX2 CSDC2 FABP3 ADH1B SYNC LMO3 KCNK3 CBS PLXNB1 FIBIN CH25H RHOBTB3 GCAT LRRC8A RYR2 ITK SBSPON MXRA5 SLC47A1 KLF15 ITPR3 FXYD1 CCL3 F13A1 FCMR DACT3 CORO1A GSDMB GRIA2 CXCL2 PTGS2 TCEAL2 THBS4 PLAC8 NEXN TIMD4 DVL3 CCL3L1 LGR6 SLC2A14 CD7 TIMP3 RUBCNL CCDC107 CTSZ SNAPIN CST6 TMEM119 PLIN4 MAP4K1 TSLIG2 LIME1 TGFB1I1 PRRX2 ARHGAP30 GZMB CD247 SLC24A3 MMP11 NFIA GALNT15 KLK1 JCHAIN JAK1 NR4A2 FKBP5 FHL5 SFRP4 SELE CCL4L2 STAC2 GREM1 LMOD1 TPSAB1 RPS4Y1 FCRL2 TNFRSF4 RAB27A ANKRD36B ALG13 ADRA1B IL7R FGF13 EVI2B CSPG4 GNLY TNFRSF13B UBD CR2 SYNPO2 UQCRB IRAG1 HNRNPH1 MCAM EGR3 NFATC1 TLE1 TENT5C MAP1B TIMP4 COX6B1 BCL11A ATP1A2 TAGAP SORBS1 BANK1 ICOS PLPP7 CCDC71 TEAD3 WAS PRDM1 P2RY8 FAT3 FDCSP ITGA8 RPL31 PIM2 ISG20 TNFAIP2 STK17B CTLA4 JUNB ARHGEF25 DUSP26 GPR68 CLDN23 USF1 CCL4L1 APLNR PPP1R3C ZBTB16 COL1A2 MXI1 MYOM1 ZC3H12A LRRN2 TMEM47 RGS2 ITGAL TPRKB HSPB2 SOCS3 CCNL1 GBP5 RAMP1 SFRP1 CNN1 FRZB SPR BTN3A2 PLN RPL26 SELL BTC TC2N RAB37 FOSB NXPH3 RPLP0 ZBP1 CD8A DUSP5 PDZRN3 WFDC1 TBC1D10C GLDN PLD5 MFHAS1 ALDH4A1 BCL11B SCUBE3 IL2RB PRUNE2 PDE8B CXCL8 RPS21 ATF3 ACAP1 SPON1 CAMK1G KDM5D SGCA MT1M MMP12 GNG2 TBXA2R OSBPL3 S1PR3 KCNA5 THBS1 SPOCK2 CCL21 RASL12 TENT5B FKBP10 GZMK CCR7 CXCR4 PDGFA COL1A1 CDKN2C FCRLA SCG2 NR4A3 CD69 CD3D SIK1 PADI4 MMP9 TMOD1 ALAS2 STK38L RGS16 SELENOP ITGA10 TNFAIP3 PASK RGS5 CD79A CEMIP GPRC5C NKG7 PAFAH2 POPDC1 EFHD1 SPEG LUM CHSY3 ICAM3 PLCH2 TAF5L HBG2 SEMA4D C5orf46 BHLHE40 CCL3L3 NIBAN3 EXOSC4 CD37 COL11A1 MRAP2 SPIB AOC3 ALDH1B1 EIF1AY BLK ANKRD1 RCAN2 MOXD1 PTPRCAP

Column: etm-22-06-10903.nxml--Gene_symbol
Caption: under the curve (AUC) and 95% confidence interval for every DEG are listed in **Table II**  AUC and 95% CI for differentially expressed genes in circular RNA-micro RNA-messenger RNA-biological process networksCNN1TMEM47SOSTZBTB16FBXO32CEMIPIL10RASEMA4ACD8A
Genes (9): CD8A CEMIP IL10RA FBXO32 CNN1 ZBTB16 SEMA4A TMEM47 SOST

Column: Supplementary_Data3.xlsx-Table_SⅥ-Table_SVI_All_common_differentially_expressed_genes_between_GSE7084_and_GSE57691
Caption: common DEGs (62 upregulated and 73 downregulated) between GSE7084 and GSE57691 (Fig. S1F and **Table SVI**)  All common differentially expressed genes between GSE7084 and GSE57691
Genes (132): G0S2 CD83 FXYD1 TMEM47 TCEAL2 PCDH7 CD3D RAMP1 SYNPO2 LIME1 HSPB8 NEXN PDE8B CXCR4 IRAG1 SPEG PTPRCAP SORBS1 PIM2 CXCL13 FCMR WAS FGF13 CCL3 SEMA4D PRRX2 RUNX3 CD8A HSPB2 STK38L NPTX2 HLA-DQA1 ITGA8 RCAN2 CKMT2 FHL5 AOC3 KCNMB1 CD19 LMOD1 BANK1 PPP1R14A ACAP1 CD79A PDGFA UCP2 HSPB7 SEMA4A ICAM3 CNN1 P2RY8 FBXO32 FCRLA DUSP26 CD37 SOST CD2 CXCL2 ADH1B JCHAIN ARHGAP30 KCNA5 SLC25A4 FOSB LDOC1 MT1X RASL12 LMO3 IL10RA IER3 PRUNE2 IL13RA2 ATOH8 EFHD1 MAOA SCRG1 SBSPON EVI2B RGS5 ZNF385D SELL GBP5 SPOCK2 OSM GLDN FCN1 MZB1 MMP25 NFIA PRDM1 TIMP4 DACT3 IGFBP2 CCR7 TENT5B PLN GPRC5C TBC1D10C ZBTB16 PPP1R3C NFKBIZ PLAC8 CCL3L1 IL1B ALDH1B1 FIBIN CORO1A ACADL MAP1B CRYAB BLK MYL9 GPR183 BCL11A MRAP2 KCNAB1 ITK TGFB1I1 EGR2 FDCSP SHROOM3 CXCL8 ACTC1 FRZB MMP12 CSRP2 VPREB3 CEMIP LTB ISG20 MMP9 HLA-DQB1

Column: Supplementary_Data1.xlsx-Table_SⅣ-Table_SIV_All_differentially_expressed_geness_of_GSE7084
Caption: represents the most upregulated DEC and hsa_circ_0092291 represents the most downregulated DEC (Fig. S1E). **Tables SIV**  All differentially expressed geness of GSE7084
Genes (555): FBXO32 CYRIB RERG SORBS2 HLA-DRB3 FOXC1 TBXAS1 ADA2 CYTH1 EPSTI1 JPT1 PLA2G2A LMCD1 NEXN CD4 CLN6 VPREB3 ACTA2 ADH1B CD83 HAVCR2 IGSF6 PDGFA CCL4 CTSG FEZ1 TENT5B PLA2G7 HLA-DMA FHL5 MMP12 OSM LAMC1 CXCL5 FBP1 ASPN DACT3 TREM1 PLAC8 IGFBP7 RGMA LIME1 SLC25A4 SELENOM CD53 CD86 CD27 PNKD SPARCL1 C2 RBPMS CSF1R ITGBL1 HS3ST1 CD3D SGK1 JPH2 CPVL PPIF IL10RA COL4A5 IRF8 KLF9 ARHGAP9 SPRY1 AQP9 SCO2 ARHGAP30 FPR3 MUSTN1 GADD45A CP GNA15 AGT CD79A SMTN DKK3 PRUNE2 MX2 FBLN5 VNN2 TNFRSF1B CYTIP CDH13 NIBAN1 CSRP1 CFL2 DPYSL3 ADGRE2 LYN EFHD1 CKMT2 RASL12 RNASE1 IRF7 IGFBP6 NFKBIZ CTSL GAS6 HOXC6 SNX10 JAML ADH1A LY86 GJA1 TCIRG1 PLAUR LGMN PPBP MZB1 OLR1 FGF13 LPXN PARVG GPRC5C LCK CSRP2 GLDN ADRA2C LAPTM5 HCST CCR7 ADAMDEC1 IL2RG DOCK2 LIPA TPM2 EPS8 CTSB STK38L LPP TNFSF13B AQP1 TNFRSF11B FBLN1 FGD3 MYOC MAF SLAMF7 CTSH EFEMP1 MAP1B TMEM47 COXFA4L3 FOSB EVI2B TRAF3IP3 IGFBP5 PLS3 CHST13 SEMA4D IL1RN SERPING1 NFKBIE LIMS2 CXCL13 HMOX1 RBMS3 CD74 SPEG OMD SHROOM3 AKR1C3 PERP MYL9 SLC37A2 GRN ATOH8 GADD45G CPE PDGFD CSF3R LMOD1 C5AR1 GPSM3 GPR183 PLSCR4 SGCB CRYAB TIMP4 DEF6 BANK1 SH3BP1 KLHL6 ERRFI1 ITGAM FUCA1 HSPB7 HLA-DRB4 DHRS9 FHL1 LTB FCGR3A ALDH1B1 CD300C PPP1R16B KANK2 PKD2 DEPP1 PFN2 MRAP2 CD22 IGFBP2 EFHD2 ITGA8 MARCO GGA2 SELPLG PROS1 KCNAB1 PLAU CCN5 CXCR4 DAAM2 PIK3CD KCNMB1 HEPH RNASET2 HCLS1 CD151 CDO1 MGP CMTM7 IRAK1 PCDH7 CAPG PTPRC NLRP3 DENND1C SCD ISG20 FPR1 KANK1 LACTB LILRB2 PDLIM3 ADAP2 CD84 MMP7 PDE8B ECRG4 STK10 MYH11 DAPK1 AIF1 CD209 MMP9 EPDR1 FERMT2 SLC31A2 SVIL GDF15 COTL1 FMOD SORBS1 MKX YAP1 NCKAP1L CD68 MYH10 HILPDA AIF1L RHBDF1 SYNM RGS19 GLA PTPN6 MYLK FIBIN CCL2 PAM ADAM8 NPL TRIB1 CALD1 NFIA CEMIP IER3 COL4A2 ACTC1 MFGE8 AGTR1 RECK ACP5 CCL22 SOST SH3BGR ESAM BTK ACADL C1S ANTXR1 MMP1 CTSS FABP5 IFI30 NAV2 PTGIS TNFRSF21 GMFG SDS EHD2 FMO2 FSTL1 CXCL8 FAM107B SEMA4A CARD11 CYBB MAOA ITK LRRC17 PLPP1 G0S2 HLA-DQB1 PDE6G ARHGAP4 CD2 DDIT4 APOD NCF2 BCL11A STX11 AOC3 SYNPO2 LTF DSTN CRLF1 CXCL2 HSPB1 SMOC2 CAV2 SCRG1 ADSS1 SBSPON CD52 LMO3 MAP3K20 GRB2 MS4A6A KYNU IL13RA2 SLCO2B1 PLEKHO2 GPR65 TYROBP TGFBR3 COL8A1 SLC15A3 A2M ICAM3 CNN3 PLN LYZ MAPKAPK3 WAS IRAG1 TREM2 HEY2 P2RY8 FXYD1 UCP2 CYBRD1 HLA-B CLEC5A KCNK15 CORO1A SOD3 RAC2 NR2F2 LIMK1 LCP2 NCF1 EGR2 SLC2A5 THEMIS2 MPEG1 SPP1 PDLIM7 SYK INPP5A TNFRSF18 MTHFD2 PCOLCE2 PRELP HLA-DQA1 CRIP2 IL1B ANPEP PLEK IGFBP3 CCDC3 CLIC4 COL21A1 SLC7A7 NPTX2 GMDS FCGR2B GSN BLK RHOH SPOCK2 TBC1D10C RGS5 ASS1 LILRB3 EBF1 KCNA5 FAXDC2 LTBP1 NCF4 MAPK13 ABRACL CD14 CCL8 MFNG CCR5 PRKCB CD19 EZR ARHGAP45 MAOB RUNX3 CD3E CXCL16 LAT2 GPR160 CCL3L1 CCL3 PDGFRB LAMA5 MNDA SRPX CAVIN3 PIK3CG CD37 LCP1 LSP1 PRDM1 TCEAL2 CD8A SPI1 MMP25 BCL2A1 LDOC1 FZD1 FCN1 CLU CASQ2 CD300A STXBP2 HLA-DMB CNN1 TCF7 PPP1R14A SLPI CD48 OGN FERMT3 NCKAP1 CCR1 WASL RASSF2 SERPINA1 AEBP1 ANKRD37 ALOX5AP TGFB1I1 LTBP2 DMPK STEAP2 DOCK8 CYBA ACTG2 FDCSP GPX3 PRG4 DUSP26 CSK APOE LYL1 PHGDH CCL5 PRRX2 COL4A1 PIM2 KCNMA1 SELL FCMR TCL1A ZBTB16 FRZB RCAN2 TAGLN IL4I1 HLA-DPB1 TACC2 CYTH4 CLEC4M CCL18 ALOX5 PPP1R3C AKR1C2 VCL HLA-DRA RAMP1 FCER1G APOC1 FCRLA NPR1 PTPRCAP ADAP1 ZNF385D ADH1C AMPD3 JAM3 PMEPA1 HSPB8 FGR ADH5 HEYL THBS2 ITGB2 NNMT MT1X SLAMF8 GM2A PDGFRA MFAP4 NUP210 LAMA2 GRK5 FBLIM1 KCNN4 CXCR2 CEBPA HSPB2 RGS18 TMC6 VAV1 PSMB10 GBP5 S1PR4 NET1 VAMP8 ADIRF FLVCR2 C1QC ACAP1 FCER2 COL6A2 RRAS JCHAIN ITGAX CYP4B1
